Paper: PMC2651120
Gene lists read by software from the paper's tables and supplementary files (Rummagene). Names were converted to human gene symbols, whatever the organism studied; row order is not kept.

Column: 1472-6769-9-2.nxml--Name
Caption: transcriptome profiling of infected chimpanzees during the initial rise in viremia [11], we identified 5**4**  Comparative gene expression analysis of 25-HC-treated and HCV replicon-harboring Huh-7 cells with the changes in gene expression during HCV infection in chimpanzees with different outcomes of infection.aNamePROX1INSIG1bNK4UBD
Genes (9): ACACA, ARPC4, ATOX1, BTG2, EMP3, ICAM1, IL32, S100A6, UBD
